Paper: PMC11112345
Source: Rummagene, which extracts columns of genes from supplementary tables. Genes are given as human symbols even where the study used another organism, and not in the table's order.

Column: fpsyt-15-1374540.nxml-Table_1-On_the_scale_of_0_none_to_10_complete_how_would_you_rate_your_competence; fpsyt-15-1374540.nxml-Table_3-Unnamed_0; Table_1.docx-1-Unnamed_0
Genes (8): C4A, C7, C12orf57, C6, C3, C9, C5, C2

Column: Table_1.docx-3-Network_A_post-pre_change_in_competences_and_burden_ZBI
Genes (9): C12orf57, C9, C4A, C2, C7, C3, C6, LIPA, C5
